Source: Rummagene, which extracts columns of genes from supplementary tables. Genes are given as human symbols even where the study used another organism, and not in the table's order.

Genes (8): MMP2 ATP4A CDK9 FXN ITPKA CEACAM6 FBN1 AP3B2
Column: Data_Sheet_1.docx-2-converted_alias; Data_Sheet_1.docx-2-name
Caption: components: preprocessing, feature selection and model selection. We also present all supported models (see **Supplementary Materials**)  Click here for additional data file

Genes (15): NPIPB5 NPIPB12 ELAVL2 MMP2 NPIPB4 NHLH1 CEACAM6 H1-4 NPIPB11 UCP3 ATP4A ITPKA GPS2 NPIPB13 AEBP1
Column: Data_Sheet_1.docx-3-converted_alias
Caption: components: preprocessing, feature selection and model selection. We also present all supported models (see **Supplementary Materials**)  Click here for additional data file

Genes (16): NPIPB12 NPIPB3 NPIPB13 NPIPB4 GPS2 H1-4 NPIPB11 NHLH1 CEACAM6 ATP4A UCP3 NPIPB5 MMP2 ITPKA ELAVL2 AEBP1
Column: Data_Sheet_1.docx-3-name
Caption: components: preprocessing, feature selection and model selection. We also present all supported models (see **Supplementary Materials**)  Click here for additional data file

Genes (8): ADH1B CD3E ADH1C KIF2C PTPN1 KIF14 ADH1A FCGR1A
Column: Data_Sheet_1.docx-4-converted_alias; Data_Sheet_1.docx-4-name
Caption: components: preprocessing, feature selection and model selection. We also present all supported models (see **Supplementary Materials**)  Click here for additional data file

Genes (5): RRS1 GINS1 MYOM1 SELENOP PIM2
Column: Data_Sheet_1.docx-5-converted_alias; Data_Sheet_1.docx-5-name
Caption: components: preprocessing, feature selection and model selection. We also present all supported models (see **Supplementary Materials**)  Click here for additional data file

Genes (9): HBD WDR7 PI4KA ATP11B HDGF TSC22D3 APRT PTGDS HBB
Column: Data_Sheet_1.docx-6-converted_alias; Data_Sheet_1.docx-6-name
Caption: components: preprocessing, feature selection and model selection. We also present all supported models (see **Supplementary Materials**)  Click here for additional data file

Genes (9): WDR7 SCGB1A1 ERG FGFR1 PSME2 HDGF CFD CARD10 DST
Column: Data_Sheet_1.docx-7-converted_alias; Data_Sheet_1.docx-7-name
Caption: components: preprocessing, feature selection and model selection. We also present all supported models (see **Supplementary Materials**)  Click here for additional data file

Paper: PMC6532608
